Paper: PMC2567090
Gene lists read by software from the paper's tables and supplementary files (Rummagene). Names were converted to human gene symbols, whatever the organism studied; row order is not kept.

Column: 6604641x3.doc-0-Primer_name
Caption: Click here for additional data file
Genes (10): SEMA3B VEGFA SEMA3D SEMA4D SEMA3G NRP1 SEMA3A NRP2 SEMA3E SEMA3F
